Paper: PMC8027762 (part 2 of 2)
Source: Rummagene, which extracts columns of genes from supplementary tables. Genes are given as human symbols even where the study used another organism, and not in the table's order.

Column: Supplementary_Data1.xlsx-8VS0-adj_P_value_0_05-_logFC_1-List_of_DEGs_in_CVSMCs_cultured_for_8_days_in_calcified_medium
Caption: differentially expressed across all time-points, including 147 upregulated and 185 downregulated genes (Fig. 1A, **Tables SI**)  List of DEGs in CVSMCs cultured for 25 days in calcified medium
Genes (680): CDCA8 ANXA10 TIMM10 MYO10 ADORA2B NDC80 IL1B KDELR3 STARD5 SUSD2 PFKP HTR2B TSPAN9 OXTR NEO1 TK1 SKA1 SPHK1 TIMELESS TRIM22 GREM2 MCM10 HNRNPR TSC22D3 COMP RACGAP1 CERS6 ZNF185 UBE2T PLSCR4 PLEKHA1 JAZF1 TMT1A FGL2 KIF23 CDCA2 AURKA PODXL CXCL1 ARHGEF6 RFWD3 KCNK6 NCAPG2 H4C8 SRGN MDK NNMT GCHFR SOST SPRY1 SDC1 S100A4 PHLDA1 ANLN CCNB1 KIF14 SMPDL3A DHRS3 SHISA3 CFH STMN2 TMEM204 EFHD2 ELL2 COL13A1 SELENOM SLC3A2 TPST2 CPED1 BDKRB1 TIMP4 PPARG APCDD1L SLC7A5 FMOD TBC1D2B SLMAP OPTN DIRAS3 CDC45 SC5D MAP1LC3A RFC5 RASD1 GDE1 RPS7 CEBPB PCNA KLHL24 RFC4 GAS1 COL22A1 ASF1B HS3ST3A1 PBK SRSF3 AXIN2 THRA CDKN2B H2AJ PRR11 TROAP THBS1 MYLK GINS3 DDX10 CBX5 GNPTG MGARP CRISPLD2 FANCD2 SSPN PLK1 FLNC PRKD1 PAICS HEY2 LMNA ANKRD6 NPTX1 ZMIZ1 SPC25 THY1 TXNIP DNMT1 FNDC1 DDAH1 ERRFI1 ITGAV HCFC1 CCL2 SRPX2 FBLN1 NCEH1 POLE2 MTHFD1L SPDL1 TFPI2 IL4R AEBP1 CIRBP TCEAL3 ITLN2 TTK ACTA2 PTPRF ACVR2A HSPB6 HSPA2 TSPAN8 RAD51AP1 RBM14 FAM171A1 TOP2A ARHGDIB GK HSD11B1 MIMS2 DNAJB9 CKS2 HMGA1 TCEAL4 PDGFRB CKS1B FBXO5 TMTC1 CENPA TUBB3 MCM4 SMS TMEM47 MAOA OAF CDCA4 RNF217 CD24 GREM1 C5orf46 H3-5 CENPN CCDC80 NCAPG ADARB1 ALDH1A3 PDE7B DTL SF3B4 PAQR4 HMGN2 CYP1B1 CDCA3 SMAD6 SACK1D SLC27A3 MXD4 CTSL H2BC12 SLC40A1 PGM1 CD55 RGS20 TAGLN TRAK2 CCNA2 ANG PTTG1 YPEL3 MYH11 IL33 ID3 CTSH BTG3 TPR ACTG2 RHOBTB3 GRB14 CTSD SHROOM3 SPC24 RABAC1 PARP1 ADM FST AKR1C3 CNN1 CDKN1C COX7A1 RFC3 SERPINF1 TPX2 CREB3L2 RPRML FOXO1 ITPRIP NTM AURKB NEDD9 ID1 LIMS2 GSN RFTN2 EXOSC8 SLC2A10 SEMA3A CDK2 ASPM USP1 RHOQ TSPAN6 LMO2 COL8A1 PLAC9 SGCG GPR4 SERPING1 ANGPTL4 C1orf198 PTGDS NCAPD2 CDH6 TCEAL1 MMP23B MALL TPP1 HNRNPA2B1 HPS5 FOXD1 IFT25 CDCP1 PCLAF MMP16 DEK ADRA1B TNFRSF11B IFITM1 TST CPQ H2AC20 PTGIS ALCAM CRABP2 MME COL11A1 SPRY2 FOXM1 FKBP5 STAT2 SUGCT DBNDD2 EXO1 ALPK2 TUBA1A H2AC6 PPP1R14A H2AC18 MCM2 PODN PRSS23 ATP8B4 HSPB2 TMEM200A C1S SELENOP SPARCL1 KIFC1 RNASEH2A CTSK HMMR INMT HACD2 LYPD1 FZD8 TUBA1C NT5C SLC2A5 GSTM2 C1QTNF5 PTGS2 E2F7 IFI44L CROT CD44 NUAK1 PDE1A HMGB2 HSD17B12 IGIP ABCA8 BMP2 RANGAP1 GLS SNAI2 HTRA1 SOX17 BDNF CITED2 ZWINT RNASE4 PCMTD1 TNFRSF12A NUPR1 GBP2 DCN CALD1 EWSR1 TYMP CXCL8 ADIRF MELK PDGFD IRS2 LEPROT IGFBP2 CDT1 IL13RA2 RRM1 RRM2 NT5E CD302 CYP2S1 MCM5 IGFBP5 ITGA11 RASL11B DDIAS LHFPL6 SPAG9 FSTL3 CALCOCO2 CRIP1 GSTT1 PALLD PLAU TYMS ARMCX3 CTHRC1 HEBP1 C6 CRYAB MFAP2 PAPPA H1-2 IRAK3 KHDRBS1 EXOSC9 TXNDC12 TUBB4B MID1 EFHD1 PKD2 CHAF1B KCNT2 DEPTOR MSRB3 NUP62 BIRC5 LAMA2 PRRX2 COL4A2 DSE PLCXD3 TM4SF1 MCM6 CD14 DNAJC9 TMEM150A SLIT2 CEP55 VGLL3 CENPM PRSS3 IGFBP6 NOP56 SH2B3 SORBS2 COL8A2 PTN ARL6IP5 NOL6 ACOT7 PDXP PLK4 ANKRD33 DKK3 SERTAD2 SH3BGRL FABP5 KIF2C ZNF106 TACC3 RPS24 ANKRD1 ADH1A DDIT4 ADGRG1 SMAD3 ZMAT3 QPRT NPTX2 HNRNPM RPS6KA2 MGST1 SOD2 APOE FEN1 FANCG DEPDC1 IFNGR1 SUV39H1 GMNN CLIC3 RAB8B CD34 H4C3 MN1 CXCL6 MT1X TOMM40 PLIN2 ITGA2 HJURP HNRNPD S100A13 TSPAN13 MFGE8 LUM CST3 A2M DDX39B LAMP2 CENPW MMP1 PLAAT4 RRP7A CCNB2 BUB1 EPAS1 KNTC1 FN3KRP MFAP4 MT1M SEC14L1 GRAMD2B HMOX1 WLS N4BP2L2 GFPT2 SVEP1 POLA2 ASS1 AXL EGR1 BGN GPNMB H2BC5 NEK2 ABCA6 PRC1 FHL2 GINS2 DCBLD2 LEP EBNA1BP2 LAMA5 CCNF CDK1 SFRP4 BEX1 CDC42EP5 C11orf96 GSTM3 RGCC AOX1 TEX2 ZBTB16 LMO3 CCDC34 LPXN MCM7 GABBR2 PRUNE2 GLRB LDAF1 KIF11 NUDT1 RRAS RAB11FIP1 COLEC12 GATAD2A EXOSC6 SLC14A1 CENPF CREG1 SCPEP1 LMCD1 ITPR1 GALNT12 SLC7A1 KRT7 DAPK1 FHL1 SYNCRIP PHPT1 PPIC LBH ECM2 CDCA7 TRA2B CSE1L IRX3 EIF4A2 LRIG1 TNFRSF14 OSBPL10 TGFBR2 MLPH UCHL1 PPP1R15A GPX3 ORC6 LOXL4 TMEM97 POLQ POC1A RAP2A IFITM3 MYL9 RPS29 PRDM8 CYBRD1 GAS6 YPEL5 DLGAP5 MMP10 CENPK H2AZ1 TOX2 ALDH1B1 FJX1 UBE2C FBLN5 NEXN KPNA2 UPP1 COXFA4L2 MCM3 SRSF1 ST6GAL1 MAD2L1 TUBA1B MAN1C1 STMN1 FBXO32 ITLN1 ALAD COL4A1 SHPK MGP TSPO NUSAP1 GNPDA1 APOD TMEM45A NRIP3 ADH1B GLRX ID2 SLC20A1 CKAP2 POSTN DRAP1 SH3D19 CENPE TRMT5 CSTF3 KIF20A GCNT1 C7 MTSS1 NKD2 DUSP23 SLC35F5 CDCA5 PROS1 TUBA3D CDC20 TRIP13 SLC7A11 CHST7 DPT SRSF2 CBS CBFB CHSY1 SERPINA3 SERPINA5 RANBP1 CKAP2L PAX8 PIMREG TEK IFITM2 OMD STIL CCN4 KIF20B FOXN3 PLEK2 UHRF1 SH3KBP1 OIP5 PPP1R14B ODC1 HACD1 TGFBI TSKU TENT5B SERF2 CCPG1 TMEM119 LXN DDX39A ECT2 SORT1 LMNB2 NSG1 SLC46A3 PLTP RAMP1 OPN3 TUBB CDKN3 SPOCD1 SAA1 DEPP1 SEPTIN11 FOSL1 SPINT2 HPRT1 OLFML3

Column: Supplementary_Data1.xlsx-12VS0-adj_P_value_0_0-_logFC_1-List_of_DEGs_in_CVSMCs_cultured_for_12_days_in_calcified_medium
Caption: differentially expressed across all time-points, including 147 upregulated and 185 downregulated genes (Fig. 1A, **Tables SI**)  List of DEGs in CVSMCs cultured for 25 days in calcified medium
Genes (885): FAM107A RGS2 CYGB GINS3 ARMCX3 FJX1 STN1 CD34 SMPDL3A SYTL4 ADORA2B FOXN3 ADH1A NOL12 CDC42EP5 FST PPP1R14B BRD9 MMP23B TMEM150A SORT1 COL8A2 NOX4 PAQR4 NUDT1 PTTG1 YPEL5 OMD SOD2 CD302 COL4A1 POLR2A SLC7A1 GSTT1 SC5D BGN ITPRIP IFT25 UCHL1 MMP3 RFC4 TSPAN13 AURKB CCNB1 FNDC1 NKD2 CNIH1 LRP8 CHN2 HNRNPR LTC4S FGF2 RAP2A RASL11B RHOBTB3 DDX10 DNMT1 BUB1 IFITM3 ANKRD6 NEDD9 EVA1A UPP1 CCNB2 PRRG1 DRAP1 GPNMB RBM14 CD44 SLC7A11 OLFML3 CNN1 PAPPA PPRC1 CREG1 EFHD1 PRC1 NEO1 SHROOM3 HSPA2 TROAP CBFB SPDL1 RPS6KA2 H2BC12 SVEP1 SNAI2 ARL6IP1 CYB5A MYL9 PTGS2 RFWD3 MARCKSL1 BIRC5 PTGES3 TMEM140 PPP1R15A TSPAN9 SNRNP70 SRSF1 AHNAK2 RFC3 PPIC LRR1 SLC40A1 IGFBP2 GPR4 TGFBI SLC25A4 HNRNPA2B1 ITGA11 GFPT2 CDH2 ABLIM1 CDK2 NDC80 GCHFR SNRPF ORC6 CHSY1 TUBB PTGDS GADD45A CDCA8 SLMAP CFLAR MSRB1 PLK4 SLC35F5 LMNA LBH C1QTNF5 TCEAL4 MGST1 LAMA5 KIF14 FOS RAMP1 COL4A2 ZMIZ1 PALM CENPF SLC2A10 SERPING1 TPX2 HMMR COX7A1 MSANTD3 SH3KBP1 TRMT5 U2AF2 CYB5R1 ID2 PLAC9 CDC25B ST6GAL1 CKS1B C1S IFITM2 KIF20B ATP8B4 KPNB1 PRKD1 NT5E IRX3 KIF11 HTRA1 CDKN2A DBT PLAAT3 CTSK CENPK CDKN1C CORIN MYH11 PHPT1 MT1M TNFRSF11B SUSD2 SRPX2 MYO1D ZNF106 C1orf122 POLE2 EDNRB PDE7B CEP55 GMNN CROT DCN SOX17 RFTN2 PLEKHF1 LMNB2 HACD1 CALD1 TIMELESS HNRNPD PLAUR RANGAP1 TPD52L1 GRB14 OPN3 LMO3 ENG STC1 MMP16 BTG3 FOXD1 CEBPB BUB3 COL13A1 RRAS COL22A1 ALDH1A3 LYPD1 RPS7 TRIP13 TRIL TSPAN8 ZWINT PLSCR4 AOX1 METAP1 PCLAF TCEAL3 FOSL1 CDCA5 HDAC2 FSCN1 CIDEC PODN SUMF1 NEXN BRK1 HNRNPH1 STAT2 CRYAB WDR4 H2AC6 PFKP PDPN MMP1 TPST2 NCEH1 C1QBP MELK STIP1 VARS1 SPOCD1 WNK4 DONSON KIF13B IGFBP5 SPHK1 IGFBP6 CYP1B1 DLGAP5 HPRT1 FBXO32 NCAPG2 CXCL6 LUM PRSS23 KLF4 OXTR PTN DIRAS3 SHPK SPAG9 IFI6 SCPEP1 CLDN11 KIF23 DCUN1D3 NPC2 DNAJB9 DEPDC1 EBNA1BP2 ITPR1 ECM2 FMOD DDX21 TRIM22 HJURP CCL2 YPEL3 DEPP1 GBP2 MME SELENOP SMS KIFC1 ACOT7 PTMA CITED2 PCYOX1 FOXO1 TACC3 LMOD1 RGS20 PMP22 GSN SLC46A3 UBE2C GABBR2 TSPAN31 NTM GCNT1 OIP5 HMOX1 RNF217 IFI44L NUAK1 CLIC1 TPP1 PPP1R14A BEX3 CRABP2 SEPTIN4 CTSD C7 TRAK2 GSTM2 TIMP4 NUSAP1 SLC7A5 HNMT HAS2 SYNCRIP ATAD2 RRM2 PCNA FHL2 ANXA10 EXO1 HCFC1 FEN1 ALAD N4BP2L2 HSPB2 CCDC146 TMEM119 SLC3A2 HCFC1R1 CST3 IL1B RABAC1 STIL TMEM200A LMCD1 ADARB1 SOST PRR11 CCNA2 FBLN5 CENPN PDE1A GLRX SLC41A3 CASP2 NUP205 TXNDC12 TOMM40 PIK3IP1 TEX2 PDCD4 TCEAL8 DPT RAD51AP1 OAF CYB561A3 FOXO3 CDCP1 ACKR2 SERPINF1 KRT7 AKAP13 ALCAM ITLN1 CD55 TOP2A HNRNPM TPM2 A2M SORBS2 MINDY4 TCEAL1 TCTN1 PHLDA1 NDRG4 HS1BP3 ACTA2 IRS2 NDUFA13 ACTL6A SERPINA3 NPC1 SPATA7 C1RL HLA-DMA COL8A1 MMP10 GRAMD2B HMGN2 ZFP90 ARSB LAGE3 CTIF FAXDC2 RACGAP1 TEK TUBB4B TUBB6 LHFPL6 TPI1 CTHRC1 ELL2 HSPB1 MCM4 HMGB2 FBLN1 RABGAP1 COBLL1 TTK CXCL8 SLC15A3 CDCA4 MAOA MGP SFRP4 CRISPLD2 ITLN2 MXRA7 GAS1 BCL3 RARRES2 HSP90AB1 ANGPTL2 APOE GPX3 RAB11FIP1 ANGPT1 CCDC86 ACSL5 NCAPG PLAT POLA2 ALOX5AP CACYBP SLC2A5 MAN1C1 ABHD14A PLCXD3 TRA2B CXCL1 CHAF1B CDCA2 NRP1 GBP4 S100A4 ARHGDIA PRSS3 MFAP4 TMEM204 KHDRBS1 SMAD3 KCNK6 TCEAL9 STMN2 C5orf46 SSBP2 RPA3 C1orf198 PTGIS FZD8 CSE1L DNAJC9 CDKN3 TUBA1B ACVR2A CBS EWSR1 SAE1 PKIA COPZ2 JAZF1 MGARP GSTM3 PPARG MFGE8 ALDH1B1 POLQ C12orf57 USP1 PTPRF ECH1 TUBA1C C6 APOD GPC4 ETV5 CYP2S1 EMG1 FABP5 RANBP1 H4C3 GASK1B MAMDC2 AXL GDE1 PDGFRB LRIG1 DTL SUV39H1 MXD4 PIMREG SLC14A1 TXNIP ABCA8 KIF2C DEK HPS5 APCDD1L RRP7A CENPA ATAD3A NCAPD2 SNRPA1 C11orf96 H2AC20 TMTC1 PIK3R1 CENPE ENO2 ENTPD1 TSKU SEC14L1 AURKA CTDSPL DHRS3 SNRPN HSD17B12 SELENOM IRAK3 FLNC TK1 HSPB6 SAA1 UBE2E2 CDCA3 AKR1C3 BDNF LIMS2 KCNT2 ANG NUP62 MCM5 HACD2 ISCU KLF9 TSC22D3 ODC1 EXOSC9 TYMS KCTD12 CCN4 H2AZ1 MCM2 RPS24 CIRBP NME1 SRRM1 CPED1 POC1A HTATIP2 TAGLN GATAD2A NPTX2 CSTF3 WDR19 ARHGDIB MAP1LC3A FOXM1 PA2G4 CLIC3 CDCA7 SPRY2 RNASE4 IFITM1 OPTN TMT1A MCM3 E2F7 IL4R MTSS1 SPC24 THY1 NRIP3 RPRML AXIN2 MAD2L1 ILF2 CFH RHOQ NUP188 RPL39L RPS29 ID1 MYO10 HMGA1 IL33R ID3 CCND1 KIF4A QPRT CREB3L2 ADRA1B TSPAN6 CTSF DDR1 GINS2 VGLL3 ELN TUBA1A IL13RA2 SSPN ALPK2 PLTP ADA GK NPTX1 SAC3D1 CAMLG CDH6 RAB27B GLRB NUPR1 PKP2 HGS H3-5 FHL1 MCM7 GABARAPL1 MCM10 SDC1 ITGA1 ACTG2 PRPF8 ECT2 GPD1L TUBA3D NAP1L4 SEPTIN11 ASF1B CNN2 PLEKHA1 FAM171A1 POSTN H4C8 CCPG1 SLC20A1 KLHL24 CENPW THBS1 PLEK2 MID1 PLIN2 SRGN PRCP DKK3 FBN2 OSBPL10 TACSTD2 UBE2T GSTK1 CPQ PLPP1 FSTL3 KIF20A FANCG STARD5 CLN5 ITGA2 PARP1 RHOD CPXM2 PCMTD1 MDK CYBRD1 NINJ2 PLAAT4 PRIM1 DSE ROR2 BMP2 UHRF1 DUSP12 YPEL2 CCNF ZNF277 KNTC1 H2AC18 DKC1 GLS ADIRF ANKRD1 CCND2 ARL6IP5 LAMA2 ACOT13 CKS2 H2BC5 CKAP2L SH2B3 STX12 DDIAS LXN PRRX2 SPC25 COMMD6 PODXL RAC2 MORF4L2 DDIT4 PUM3 SH3BGRL ADGRL2 LEPROT ROR1 JUN SLC25A23 FXYD5 HNRNPUL1 COL11A1 MN1 MT1X LPXN DCBLD2 RNASEH2A RGCC CDT1 PSMD12 CCDC80 DBNDD2 SGCG MSRB3 CRIP1 COLEC12 IFNGR1 PBK SERF2 FANCD2 SAT1 TMEM45A PLCXD1 H2AJ ANKRD33 ERRFI1 ADAM19 CDKN2B HSPD1 LMO2 PLAU ZMAT3 SUGCT H1-2 NOP56 SPARCL1 TMEM47 DEPTOR MLPH ENDOD1 MCM6 CSRP2 OLFML2A BEX1 HEY2 CYB5D2 SEMA3A EXOSC8 NNMT SRSF2 CERS6 HS3ST3A1 SKA1 MANBA ADH1B CD14 TRAF5 MALT1 GAS6 EPAS1 CAMK2N1 FGFRL1 PGM1 TNFRSF12A ANLN SERPINB2 SIVA1 BDKRB1 HNRNPAB RRM1 CDC45 CDC20 JAM2 MYLK FBXO5 ARHGEF6 DDX39B DDX39A KDM2B CENPM SPINT2 PROS1 HEBP1 TMEM97 ITGAV S100A13 GSTM1 LDAF1 GREM1 PRUNE2 CTSH PAICS ASS1 ACSS2 DDAH1 NEK2 HTR2B ASPM TUBB3 COXFA4L2 MALL CALCOCO2 EXT1 FGL2 CDK1 TST PRDM8 TOX2 FKBP5 FZD2 ANPEP PSMD2 SERPINA5 ZBTB16 AK3 EFHD2 INMT GALNT12 NOL6 MTHFD1L COMP CBX5 WBP11 LAMP2 TENT5B DUSP23 SF3B4 PALLD IL33 CKAP2 STMN1 PDGFD IL10RB ZNF185 MSX1 CFD TFPI2 SERTAD2 IL18R1 HLA-E TNFRSF14 KPNA2 TPR ADM PLK1 ADGRG1 LEP FOXF1 DHCR24 SRRM2 HSD11B1 TM4SF1

Column: Supplementary_Data1.xlsx-25VS0-adj_p_value_0_0-_logFC_1-List_of_DEGs_in_CVSMCs_cultured_for_25_days_in_calcified_medium
Caption: differentially expressed across all time-points, including 147 upregulated and 185 downregulated genes (Fig. 1A, **Tables SI**)  List of DEGs in CVSMCs cultured for 25 days in calcified medium
Genes (794): MAMDC2 PTPRF NUP188 NPTX2 SSPN PRDM8 FSCN1 COX7A1 IL13RA2 ADH1A NME3 PIK3R1 LYPD1 GCHFR MDK C1orf54 LDAF1 CDCA3 SPRY1 RGCC DEPP1 MAOA CKS1B LRR1 UBE2E2 MGST1 SOST THY1 S100A13 BCL3 PKIA TCEAL1 NFIL3 H2AC6 PDXP PAPPA HNRNPR PDE1A FABP5 KIF11 KIF20A DNAJB4 CTSK OLFML3 CHAMP1 NUPR1 ANXA10 COL13A1 SELENOM DPYSL3 TACC3 FLNB SEC14L1 CD55 PPP1R14A PLAAT3 CD302 COL4A1 IL33 SLC22A23 GADD45A FOXF1 DDX10 TXNIP MYO10 PLAAT4 DEPDC1 ARHGDIB TSPAN6 FSTL3 RFTN2 GLRX AXIN2 OPN3 GCNT1 FBN2 TUBA3D PCLAF H1-2 CHN2 UBE2T MXD4 ANLN RACGAP1 PMP22 E2F7 CIDEC KIFC1 C1QTNF5 ARHGDIA ASF1B SH3KBP1 PLSCR4 PIMREG CHST7 BIRC5 EPB41L3 QPRT C11orf96 WLS POC1A PCNA ITGA1 TPM2 GSN MMP23B DRAP1 PARP1 PRRG1 FKBP5 MMP16 GAS1 IGFBP6 SLC46A3 PODXL CCN5 CCN4 IGFBP2 CLIC3 ADRA1B ITLN2 RNF217 SH2B3 IFITM1 ZMYM6 CDKN2A FOS ACSL1 TSPAN9 SPRED1 KLF9 CBS SC5D POLE2 FTH1 PODN GABARAPL1 ADGRL2 EXOSC9 HSPA2 FJX1 MLPH DDX39B SPON1 UBE2C ACTA2 THBS1 CRIP1 SGCG ABHD17C DDIAS FOXM1 S100A4 RHOQ LRP8 DIRAS2 IL18R1 TOP2A SMAD3 OAF CIRBP TSPAN13 TOX2 CRISPLD2 AOX1 EWSR1 MYLK ASS1 AURKA PLK4 DDIT4L BDKRB1 UCHL1 DUSP23 IFITM2 DHCR24 ANGPT1 CASP2 HMGN2 TIMELESS FNDC1 FBXO32 SEPTIN11 LMNA PPARG CROT LMCD1 NPTX1 IFT25 FEN1 H2AZ1 GPM6B CBFB ITGA2 RAP2A MYO1D SPC24 NDRG4 PALLD APOE HNMT DPT MAD2L1 NUP62 ANPEP CITED2 H2BC12 GLRB CYP2S1 OMD APOA1 HJURP SLIT2 ITPR1 PKP2 PDE7B PLCXD3 KIF23 CRABP2 ALDH1B1 PRRC2C PPP1R15A NAV1 RRP7A TUBB SORBS1 NNMT CXCL1 GABBR2 CDH6 ANG TUBB3 COL22A1 FOSL1 CDC20 CENPA ADIRF GSTM3 KDELR3 SORBS2 STMN2 NEDD9 DKK3 LUM RAC2 TNFRSF11B CORIN ADAM19 HMMR FBXO5 PSAT1 MCM2 H4C8 TMT1A STC1 ENG SERPINA5 CLIC1 ANGPTL2 ZBTB16 KLF4 ADH1B ARL6IP5 IL1R1 SOD2 TRRAP CMPK1 CRYAB ITLN1 TCEAL4 FOXO1 FXYD5 MALL FOXN3 SVEP1 PLPP1 HLA-E MGARP DNMT1 SERPINB2 FRMD4A LPXN MTHFD1L ASPM CD44 ENTPD1 NEO1 HNRNPM SNAI2 CEBPB TCEAL9 RANGAP1 DCBLD2 GDE1 ANKRD46 SH3D19 PLIN2 RABAC1 HTATIP2 CCNF ERRFI1 NTM SEL1L3 SRRM1 PLCXD1 HPS5 GALNT12 GREM1 TMEM45A SRGN SMPDL3A ID2 PGM1 ECM2 RSPO3 CKAP2L TEX2 PFKP GATAD2A CDC25B CACYBP HACD1 POLQ TACSTD2 ARMCX3 RAMP1 LBH TOMM40 SERPING1 EFHD2 NT5E TCEAL8 HNRNPA2B1 ACOT13 NINJ2 MSRB3 SLC25A23 TTK ROR2 GINS2 GPNMB CKS2 HMGA1 GFPT2 TRAK2 PRSS3 SPDL1 TIMP4 OPTN WNT5B UHRF1 CXCL6 TENT5B STAT2 BCL2L12 GPAM CENPN PCMTD1 PLEK2 ACOT7 KHDRBS1 CSTF3 IL1B CCNA2 LAMP2 TGFBI NKD2 TUBA1C ABHD14A DIRAS3 USP1 CSE1L CTSD FST ALDH1A3 SUGCT KIF2C CSRP2 COMMD6 FGL2 RGS20 HTRA1 CERS6 STIL ATF4 RAB27B CCNB1 CDCA8 DEPTOR AURKB CALCOCO2 HEY2 CCPG1 KRT7 CPQ FOXD1 LAMA2 MME MCM7 SERPINF1 CNOT8 BAIAP2L2 NOP56 SRRM2 PROS1 EXO1 H4C3 MCM10 MFGE8 TMEM200A SCPEP1 PBK HTR2B RAB11FIP1 CTDSPL JAZF1 LRIG1 SAE1 TXNDC12 MN1 DHRS3 SPINT2 ANKRD33 NOL12 ODC1 ELL2 COLEC11 NOX4 CHSY3 CEP55 KCTD12 PRC1 ITGA11 DDIT4 STEAP3 MCM5 RAD51AP1 ENO2 NOL6 PPIC ADM HEBP1 FGF2 CDK2 PLTP CHAF1B N4BP2L2 NUDT1 TRIP13 IFNGR1 CREB3L2 GBP4 MCM4 PROK1 CDCA4 PLK1 SDC1 CDCP1 TFPI2 RPS6KA2 HSD11B1 EFHD1 SRSF2 LIMS2 PTTG1 PRUNE2 MARCKSL1 NCAPD2 PRKD1 TPD52L1 INMT PDGFRB DTL RRAS TMEM150A BDNF NRIP3 TYMS OIP5 EPAS1 SUSD2 NRCAM PTN MELK RRM1 CXCL8 GSTM2 RFC3 PLAC9 PATL1 MT1M SEMA3A CYP1B1 RAB8B APCDD1L TAGLN RFC4 RASL11B FAM111A MID1 COL8A1 SMOC2 CPE CBX5 CDH2 NDC80 SRPX2 GAS6 TUBB4B SERPINA3 SERTAD2 DACT1 ATP8B4 TEK EIF4A2 IER3 MCM3 YPEL5 ALOX5AP SCRN1 CFH FHL2 KIF14 MCM6 TMEM119 PDPN ALAD ENDOD1 CREG1 ALPK2 NCEH1 MT1X PLAU VASN TMEM47 SPOCD1 BTG3 PAQR4 CFD H2AC20 MYL9 ILF3 A2M NUSAP1 SLC7A1 CDCA5 SORT1 IRS2 H2BC5 TSKU MFAP4 AXL DDAH1 NEXN SLC40A1 CENPE ANKRD6 SPARCL1 POSTN SERF2 RANBP1 C6 MXRA7 CYGB DONSON TNFRSF12A TUBA1A IFITM3 CDKN1C COLEC12 GPC4 PSMD2 RRM2 ANGPTL1 HSD17B12 COL8A2 KCNT2 PPP1R14B UPP1 PDGFD CDKN3 TMEM131 IL4R CYBRD1 ZNF185 OSBPL10 RARRES2 FHL1 EDNRB SYNCRIP CTHRC1 IGFBP5 ZNF106 CD14 CDCA2 ARSB KCNK6 HSPB1 SH3BGRL MTSS1 SUV39H1 NCAPG2 COBLL1 FAM171A1 CCL2 SAA1 SOX17 NCOR2 GMNN POLR2A HSPB6 SPC25 PRIM1 IL33R GPR137B VGLL3 DSTN TK1 PRSS23 RBM14 H2AC18 CNN1 FANCG GREM2 C1QTNF1 RHOBTB3 DBNDD2 SLC7A11 BEX3 KLHL24 MAN1C1 DTNA TMEM204 COXFA4L2 SMS H3-5 MYH11 ARHGEF6 DDX39A TRMT5 GK CDC45 KDM2B FMOD GINS3 PRR11 MMP1 C1orf198 ZWINT GPD1L ZMAT3 LEPROT NUAK1 CENPK ID1 ADGRG1 HMGB2 APOD LXN ANKRD1 PCYOX1 TNFRSF14 SLC35F5 CKAP2 PTGDS NPC2 IFI6 IFI44L CYB5A POLA2 TM4SF1 BEX1 DNAJC9 CHSY1 HENMT1 CENPF GRAMD2B PLXDC2 ZMIZ1 HCFC1 OAS2 GPX3 SNRPN SAT1 DLGAP5 RNASEH2A DNAJB9 GPR4 AKR1C3 COL11A1 MAP1LC3A CDCA7 ADORA2B OGN RRAGD DCN SF3A2 BMP2 FBLN1 RPRML TROAP COMP KNTC1 KIF20B CCNB2 PTGS2 ORC6 CMIP ALCAM ARHGEF10 JAM2 CST3 CD34 CCND2 SLMAP GSTT1 TMEM216 SFRP4 PRRX2 ANGPTL4 WNK4 PHLDA1 FAXDC2 KIF13B LMO3 BRD9 TPX2 NEK2 ITPRIP LMNB2 SELENOP C1S SLC14A1 SAC3D1 HNRNPD SHPK TPST2 ECT2 BARD1 TMTC1 LEP PAMR1 CYB5R1 PA2G4 RASD1 PAICS CDK1 PPM1F TSPAN8 MGP TMEM50B BUB1 LMO2 ASNS SLC35A1 CENPM HS3ST3A1 FBLN5 HNRNPUL1 TRIM22 HGS NCAPG SLC15A3 FANCD2 GRB14 TCEAL3 CPED1 C5orf46 RPL39L TYMP LHFPL6 HPRT1 C7 LAMA5 PI16 TSC22D3 HMOX1 SF3B4 ACTG2 CDT1 OXTR STMN1 CTSH HSPB2 PTGIS H2AJ GLS SKA1 KPNA2 LAMA4 EBNA1BP2 CCDC34 ADARB1 RPS29

Column: Supplementary_Data14.xlsx-Sheet1-The_list_of_TF-miRNA-hub_gene_regulatory_pairs
Caption: such as CEBPB-hsa-miR-20a-PBK, E2F7-hsa-miR-15a-KIF23 and RUNX family transcription factor 1 (RUNX1)-hsa-mir-181d-MELK (Fig. 9C and **Table SXIV**)  The list of TF-miRNA-hub gene regulatory pairs
Genes (74): MITF E2F3 MYC SP1 JMJD1C ZEB2 SREBF2 NFE2L2 TLX3 LIN28A AHR TP73 MEF2A AR ESRRG TGFB1 BMP4 RUNX1 CCND1 MAX ARNT SMAD4 BMPR1A PKM ZFP42 PTEN PRKCA BHLHE40 ATF4 NANOG PAX5 BRCA1 EGR1 SP7 JUN RELA PCGF2 MYB SMAD1 HES1 NKX2-5 SPI1 PPARA TWIST1 ZEB1 SOX2 ELK1 TFAP2A HIF1A STAT3 TP53 SMAD3 E2F7 TEAD1 E2F1 E2F2 POU5F1 NR0B2 PIM1 KLF4 MAPK14 ESR1 MXI1 SREBF1 HNF4A TLX1 MNT TP63 REPIN1 CEBPB TAF15 YAP1 THRA MYCN

Column: Supplementary_Data11.xlsx-miRNA-Target_pairs-List_of_miRNA-target_regulatory_pairs
Caption: hsa-miR-181d- maternal embryonic leucine zipper kinase (MELK) and hsa-miR-485-3p-MELK regulatory pairs (Fig. 8 and **Table SXI**)  List of miRNA-target regulatory pairs
Genes (53): IGFBP5 PPIC STAT2 NEO1 CD44 CREB3L2 MMP16 SOST CROT HPS5 TRMT5 KIF23 HMGA1 PAPPA CYP2S1 SLC40A1 NRIP3 DCBLD2 KIF11 OXTR MAD2L1 NCAPG ANLN THBS1 CHSY1 CDKN3 CENPN TEX2 NPTX1 GLS PLEK2 TM4SF1 MELK FKBP5 CYBRD1 SNAI2 MCM10 KPNA2 SLC14A1 CCL2 CDCP1 OLFML3 NT5E CRISPLD2 MTSS1 LUM TGFBI CYP1B1 CTSK CDCA7 PBK ALCAM COL22A1
